Paper: PMC4574023
Source: Rummagene, which extracts columns of genes from supplementary tables. Genes are given as human symbols even where the study used another organism, and not in the table's order.

Column: 12864_2015_1886_MOESM4_ESM.xlsx-Sheet1-Unnamed_2
Genes (81): ADAMTS18, ADAMTS8, ADGRG1, ALDOB, AMH, AR, ATP6V1G3, ATP8A1, BMP7, BMPR2, BTBD3, C1QTNF4, CABP1, CADM2, CAPN5, CDKL1, CENPO, CHAT, CLDN11, CREM, CYBRD1, CYP19A1, DENND2B, DSP, ELOVL7, EPAS1, FBLN5, FBXO4, FGD5, FGFR3, FOXL2, FRMD3, FSHR, GALC, GALNT10, GALNT16, GHR, GLDN, GREB1, GRIA3, HEMGN, HSD17B1, HSD3B2, INHA, ITGB5, LAMA1, LRRC73, NAPEPLD, NBL1, NELL2, NPNT, NRSN1, ODC1, PDLIM1, PGBD5, PIGG, PISD, PLBD1, PPM1H, PRLR, RDH10, RFTN2, SERINC5, SH3GL3, SHANK2, SLC1A1, SLC6A2, SOX9, SPATS2L, SPP2, STRIP2, SVOPL, SYNDIG1L, TGIF1, TIPE3, TMEM123, TNFAIP8, TOX3, UBAP1, WNT5A, ZNF385B

Column: 12864_2015_Article_1886.nxml--Gene_name
Caption: (data not shown). These testis genes were ranked according to P-value and the top **4**  RNA-seq expression of novel candidates for in vivo validationFemaleGPR56FGFR3CAPN5BMPR-IIZNF385BLAMA1NZP
Genes (6): ADGRG1, BMPR2, CAPN5, FGFR3, LAMA1, ZNF385B

Column: 12864_2015_1886_MOESM2_ESM.xlsx-Sheet1-Unnamed_2
Genes (667): ABAT, ACAT2, ACSS3, ACTN2, ADA, ADAMTS1, ADAMTS12, ADAMTS18, ADAMTS8, ADAMTS9, ADAMTSL3, ADCYAP1R1, ADGRA3, ADGRG1, ADGRG3, ADK, ADM, ADSS1, AGPAT4, AK5, ALDH1A1, ALDOB, ALOX5AP, AMDHD1, AMPH, ANGPT1, ANKEF1, ANKRD22, ANKRD50, ANKS1B, ANO9, AP3M1, APCDD1, APLP2, APTX, AQP4, AR, ARC, ARHGAP15, ARHGAP8, ARK2C, ARL15, ASIC2, ASTN2, ATE1, ATF3, ATG10, ATP11A, ATP13A2, ATP13A5, ATP1A1, ATP1B3, ATP2B4, ATP6AP1, ATP6V1G3, ATP8A1, ATP8A2, ATRX, AUH, B3GNT9, B4GALNT4, BACE2, BBOX1, BCAS1, BCL9L, BLNK, BMP2, BMP2K, BMP3, BMP4, BMP7, BMPR2, BRINP2, BTBD17, BTBD3, C1QTNF12, C1QTNF4, C1orf198, C4A, CA12, CA3, CAB39L, CABP1, CACNB2, CACNG3, CADM1, CADM2, CAMK4, CAPN5, CAPN6, CARMIL1, CAST, CAV1, CBR4, CCDC170, CCDC3, CCDC30, CCK, CCN1, CCR7, CD36, CD8B, CDH2, CDK14, CDK19, CDKL1, CDKL2, CENPO, CFAP263, CFAP52, CHAT, CHKA, CHRDL1, CHRNA7, CHRNA9, CHSY1, CIAO3, CKB, CLDN11, CLDN20, CLN5, CLVS2, CMTM7, CNGA3, CNGB1, CNTN1, COL12A1, COL28A1, COL7A1, COL9A3, COMMD10, CORIN, COX7C, CPE, CPNE3, CPNE4, CRACDL, CREB3, CREM, CRH, CSRP3, CTBP1, CTH, CTSD, CXCL12, CYGB, CYP11A1, CYP7B1, CYTL1, DCAF12, DCBLD1, DENND2B, DENND5B, DEPTOR, DERL3, DESI1, DGKQ, DHRS11, DHX29, DKK3, DNAH7, DOC2B, DOCK4, DOCK5, DOCK9, DOK6, DOK7, DOT1L, DRC7, DRD3, DRD4, DSCC1, DSP, DST, DUSP10, DUSP14, DUSP4, DYNC1I1, EAF2, EDIL3, EDN2, EGFR, EHD4, ELAPOR2, ELOVL7, EMCN, ENC1, ENDOD1, ENPEP, ENPP1, EOMES, EPAS1, EPB41, EPB41L2, EPHA3, ERCC4, ETV1, EXTL3, F2RL2, FABP3, FABP5, FABP7, FAM110C, FAM3B, FANCG, FBLN5, FBP1, FBXL22, FECH, FEM1C, FER, FGD5, FGF16, FGF3, FGFR2, FGFR3, FGL1, FHOD3, FIBIN, FILIP1, FILIP1L, FKBP14, FKTN, FMN2, FMNL1, FNDC3A, FNDC5, FRAS1, FRZB, FSHR, FXYD6, GABRA2, GADD45B, GADL1, GAK, GALC, GALNT10, GALNT11, GALNT16, GAS6, GBA2, GDPD4, GDPD5, GHR, GHRH, GHSR, GLB1, GLDC, GLDN, GLT8D2, GNA11, GNS, GOLM1, GPI, GPM6B, GPR37, GRAMD2B, GRB14, GRB2, GREB1, GRIN2C, GRIN3A, GRIN3B, GTF2A1L, GXYLT2, H6PD, HABP4, HAGHL, HDX, HEBP1, HEBP2, HECW1, HHATL, HHIPL1, HHIPL2, HIP1, HMBOX1, HMGCLL1, HORMAD1, HSD17B1, HSD3B2, HSP90B1, HSPA1A, HSPA5, HTR1E, HTR7, HYCC1, IDNK, IFT52, IGF2, IGFBP2, IGSF11, IL22RA1, IL9, INF2, INHA, INHBB, IQSEC1, IRF1, ISM1, ITCH, ITGA11, ITGA4, ITGB5, ITGB6, ITPK1, IYD, JMY, JPH1, JUN, KCNC2, KCNK1, KCTD14, KCTD15, KIAA0408, KIAA1328, KIF13B, KIF26A, KIFC3, KLHL7, KRT8, LAG3, LAMA1, LAMC1, LARGE2, LARP1, LDLRAD3, LGALS12, LGALS8, LHCGR, LHX8, LIFR, LINGO2, LINGO3, LMNA, LMNB1, LMO7, LPAR1, LPIN2, LRRC73, LRRC8D, LRRTM4, LRTM2, LSP1, LTA4H, LURAP1, LYSMD3, MAL2, MAML2, MAPRE2, MBLAC2, MCAM, MCF2L, ME1, MEF2C, MEGF10, MET, MGAT4A, MIPOL1, MME, MMP11, MOSPD2, MOV10L1, MRPL17, MSTN, MTMR12, MXRA7, MYCN, MYL2, MYL3, MYO5C, MYORG, NANOS1, NAPEPLD, NAV1, NAV3, NBL1, NDST1, NECTIN1, NELL2, NFIB, NFXL1, NFYA, NHSL1, NIBAN2, NIM1K, NKAIN1, NKX2-5, NLGN4X, NOTUM, NPNT, NPSR1, NPTN, NPTX1, NPTX2, NR0B1, NR5A2, NRG1, NRSN1, NSA2, NTN1, NUAK2, ODC1, OFD1, OGDHL, OSR1, OXCT1, P3H4, PABPN1L, PACSIN1, PAIP1, PAPOLA, PARM1, PARP8, PAWR, PCDH15, PCLO, PDGFA, PDIA4, PDLIM1, PDLIM3, PDZD2, PELO, PENK, PGBD5, PGRMC1, PIAS2, PIEZO1, PIGO, PIK3R1, PIK3R4, PIM1, PISD, PLAU, PLBD1, PLCE1, PLCL1, PLCL2, PLD5, PLEKHH1, PLEKHJ1, PLIN3, PLK2, PLOD2, PLS3, PLXDC2, PLXNB2, POLR1A, POPDC3, POR, POU2F1, PPFIBP2, PPM1E, PRCP, PRELP, PRKG2, PROKR2, PROX2, PRSS35, PSAP, PTCHD1, PTGR1, PTHLH, PTPN3, PTPRC, PTPRD, PTPRN2, PTPRO, PTPRZ1, PUM3, PXDC1, PXYLP1, QKI, QNG1, RAB30, RAI14, RAPGEF5, RARRES1, RASGEF1B, RASSF8, RBM46, RBP4, RBPMS, RCN2, RDH10, RDX, REEP5, RERG, RFFL, RFTN2, RIPPLY3, RMDN1, RNF17, RNF38, ROR1, RPS23, RRAD, RUSC2, S1PR3, SALL1, SBSPON, SCAMP1, SCARB2, SECISBP2, SEL1L, SEMA3C, SEMA5A, SESN1, SF3A2, SGK2, SGTB, SH2B3, SH2D4A, SH3GL3, SH3RF1, SHANK2, SHC4, SHCBP1, SIPA1L1, SLAIN2, SLC12A2, SLC12A4, SLC15A2, SLC17A8, SLC1A1, SLC25A46, SLC26A7, SLC27A6, SLC2A3, SLC35E2B, SLC38A2, SLC38A9, SLC39A10, SLC41A3, SLC44A1, SLC45A3, SLC47A1, SLC5A9, SLC6A11, SLC6A15, SLC6A2, SLC7A11, SLCO1A2, SLITRK6, SMC1B, SNED1, SNX2, SNX24, SNX5, SNX8, SOAT1, SOD3, SORL1, SOX10, SPATS2L, SPINK2, SPIRE1, SPON1, SPON2, SPP2, SRC, SRGAP1, SRGAP3, ST14, ST6GAL1, ST6GALNAC2, ST6GALNAC5, ST8SIA1, ST8SIA4, STAR, STARD5, STK38L, STMN4, STRA6, STRIP2, STXBP5, SUDS3, SUFU, SURF4, SVOPL, SYNGR1, TACC3, TAX1BP3, TBC1D9, TCERG1L, TDRD1, TDRD7, TEC, TENT5B, TESC, TEX10, TFPI2, TGIF1, THBS1, THBS2, THSD7B, TIMP4, TIPE3, TJP2, TLN2, TMEM108, TMEM123, TMEM129, TMEM132D, TMEM151B, TMEM161B, TMEM167A, TMEM45A, TMOD3, TNFAIP8, TNFRSF11B, TNFRSF1A, TNFSF13B, TNIP1, TNNT3, TOM1L1, TOR3A, TPD52, TRABD2B, TRIB1, TRIM55, TRNAU1AP, TRPC7, TSKU, TSPAN13, TSPAN14, TSPAN18, TSTD2, TTC21B, TTPA, TYR, UBASH3B, UBE2E3, UBE2W, UBQLN1, UFM1, UNC13B, UNC5C, USP40, USP43, VASN, VAV3, VEGFD, VGLL4, VRTN, VWC2, WASF2, WDFY1, WFDC2, WFIKKN1, WFS1, WNT5A, YWHAG, ZBTB10, ZBTB16, ZBTB35, ZBTB5, ZBTB7C, ZC3HAV1, ZCCHC24, ZEB2, ZMAT1, ZNF385C, ZNF462, ZNF536, ZNG1A, ZP3
